Paper: PMC13689950
Source: Rummagene, which extracts columns of genes from supplementary tables. Genes are given as human symbols even where the study used another organism, and not in the table's order.

Column: rir-2026-0032_sm.pdf-1-Unnamed_0
Genes (9): CXCR2, ARHGAP15, SMAP2, RIPOR2, H3-3A, TLR2, SCLT1, PTPRC, TXNIP

Column: rir-2026-0032_sm.pdf-2-CYRIB
Genes (24): HBA2, TBXAS1, FKBP5, SORL1, H3-3B, IER3, CXCL8, IL1R2, NFKBIA, ATP6V0C, ADGRE2, PELI1, VMP1, H3-3A, G0S2, FCGR2A, TSC22D3, NIBAN1, IL1RAP, PAG1, TLR1, SLC8A1, GABARAP, SSH2

Column: rir-2026-0032_sm.pdf-3-SMIM25
Genes (40): SGK1, DUSP6, S100P, HBA1, PADI4, CYRIB, IDS, APMAP, VIM, MTARC1, PLP2, RNASEK, PPP1R15A, RFLNB, H2BC21, S100A12, IFI30, CD177, ALOX5AP, HMGB2, CST7, CDA, FOSB, ZFP36, HBB, CKAP4, TNFAIP3, FCN1, CR1, H2AZ1, QPCT, CXCL1, ARG1, S100A8, GNG10, MMP9, NFKBIZ, PGLYRP1, IRAG2, H2AC6

Column: rir-2026-0032_sm.pdf-4-S100A6
Genes (38): TXN, PARP14, OAS2, APOL6, FAM3B, CFAP58, DDX60, EPSTI1, TRIM22, S100A9, IFI16, CMPK2, SAMD9L, SMPX, LY6E, HERC5, RSAD2, SAMD9, PYGL, MT2A, PLSCR1, IFIH1, MX1, OASL, GBP1, IFI44, IFIT1, OAS1, PGD, IFIT2, IFI44L, IFIT3, LIPA, ISG15, MME, OAS3, XAF1, ACTB

Column: rir-2026-0032_sm.pdf-5-NAP1L1
Genes (25): DEFA3, STEAP1B, CD247, CD96, IKZF3, INPP4B, OLFM4, CD69, RUNX3, CD99, LCN2, CAMP, ITK, CD24, GPRIN3, BPI, SKAP1, BCL2, LTF, AKT3, BACH2, CD2, TLE5, CD226, DIPK1A

Column: rir-2026-0032_sm.pdf-6-MMP8
Genes (20): GPI, RNASE2, ATP8B4, RETN, UGCG, PKM, CEACAM6, MPO, TCN1, MS4A3, RNASE3, ELANE, RGCC, CRISP3, CYBB, ABCA13, CPNE3, PLAC8, STOM, NKG7
